Paper: PMC12731275
Source: Rummagene, which extracts columns of genes from supplementary tables. Genes are given as human symbols even where the study used another organism, and not in the table's order.

Column: mmc3.pdf-0-Unnamed_0
Genes (6): WT1, GATA2, JAK2, PTEN, IDH1, MPL

Column: mmc3.pdf-0-Unnamed_1
Genes (11): KMT2A, EZH2, MYC, TET2, BRAF, NRAS, NPM1, DNMT3A, CSF3R, ATM, KIT

Column: mmc3.pdf-0-Unnamed_4
Genes (18): MYC, TET2, CBL, NPM1, ATM, KRAS, SF3B1, RAD21, EZH2, SMC3, KIT, BRAF, MYD88, CSF3R, NRAS, KMT2A, DNMT3A, ETV6

Column: mmc3.pdf-0-Unnamed_5
Genes (5): JAK2, PTEN, IDH1, WT1, MPL

Column: mmc3.pdf-0-Unnamed_6
Genes (12): CSF3R, EZH2, BRAF, SF3B1, NRAS, KMT2A, MYC, ATM, DNMT3A, NPM1, TET2, SMC3

Column: mmc7.docx-0-Gene
Genes (45): RUNX1, KDM6A, MPL, SETBP1, CBL, FLT3, STAT3, CHEK2, PTEN, GNAS, ETV6, IDH2, RAD21, IDH1, KMT2A, BCOR, SMC3, KRAS, JAK2, U2AF1, EZH2, CSF3R, WT1, BRAF, PTPN11, SF3B1, ATM, NF1, PPM1D, NPM1, MYD88, DNMT3A, CALR, ASXL1, TP53, NRAS, ZRSR2, STAG2, ERG, TET2, PHF6, KIT, SMC1A, MYC, GATA2
